Paper: PMC12038037
Gene lists read by software from the paper's tables and supplementary files (Rummagene). Names were converted to human gene symbols, whatever the organism studied; row order is not kept.

Column: 41598_2025_Article_98594.nxml-Table_2-Sl_No
Genes (7): KRT4 KRT3 KRT7 KRT1 KRT5 KRT10 KRT9
